Paper: PMC13669021
Gene lists read by software from the paper's tables and supplementary files (Rummagene). Names were converted to human gene symbols, whatever the organism studied; row order is not kept.

Column: 10238_2026_2250_MOESM2_ESM.xlsx-Table_S4-Table_S4_2000_HVGs_from_scRNA-seq
Genes (1797): ZFAND5 RELB TPBG TLR5 LRRCC1 CHI3L2 LRIF1 TTL FCER1G MRRF RPL36 IFT54 ZNF66 IL13RA1 SLC40A1 C12orf75 PILRA C19orf38 AKR1C1 TPT1 GNAQ MAF LMNA STAB1 BAMBI SRGAP2 ICAM1 ZNF449 CRIM1 GLIPR1 CD7 TENT4B VPS37B FHL1 CES2 MACROH2A1 LDLR IDI1 RPL14 S1PR5 AIRE RNF19A TPRN S100B KRT18 RPS3A MEF2C NFKBIZ RPS15A HSPA8 ISG15 MGST2 AP2S1 PLOD1 SLCO2B1 HPS5 PPP1R14B IKZF2 ITM2A APOBEC3G RPL8 LST1 POU5F2 BYSL TUBA1C HSPA1B TTPAL ABCB9 SERTAD1 SESN1 GPAT3 NMB TUBB MXD1 ETV2 NUF2 CAVIN2 DAPP1 MMP23B CYB561A3 CHKA IGSF22 DOK2 IFTAP EGLN3 ALOX5AP ENOX2 HSPB1 HSP90B1 CYB561 EPG5 PHPT1 HLA-DRB5 GABARAPL1 ZNF658 PIM2 WBP2NL ICA1 PLAAT3 ABL2 LTB IER5L S100A6 ZNF331 MVB12B TPM4 GZMK RAC1 ZMAT3 GNA15 NBL1 IFT81 MTIF3 DCXR PHLDA1 PAGE5 ALB ALG13 H4C8 NBPF20 CITED2 CRISPLD2 COXFA4L3 RINL GPM6B HSPE1 FDXR HLA-DQB2 STX11 ZDHHC2 POU2F2 CENPM DUSP2 ZNF429 LACC1 CKS2 SLC26A2 SHTN1 MAP1A PGAP1 ARL15 MXD4 CD74 MAGI3 TMEM273 NIBAN1 BAP1 MDK CD34 AXL NUDT8 CFP CA2 ALDH3B1 TCF7L2 MANF HAPLN3 FBXL8 GRN IFT22 TP53I11 GADD45G LYRM4 SYNJ2 RBM47 BLVRB AIF1 TNFSF10 PKIA EEF1B2 TSPAN13 ARMCX2 DUSP16 TNFRSF9 LAP3 SIDT1 BLOC1S1 CCDC167 AREG ACSL3 FKBP2 SRGN HDGF HES1 NR4A1 PELO ITM2C ASRGL1 CXCR6 ZFP36L1 UCP2 ASGR1 THBS3 TBC1D19 PRDX3 FAM227B EMP1 KLRF1 NPL TGFBR3L PEA15 INTS6 FCGBP PDGFB MSC RGS10 IL4 MAPKAPK2 C16orf54 MUC1 TAF4B TKT PLAAT2 RRS1 HDDC2 RPS6 GIMAP5 HIP1 RB1 ZEB2 CHAF1A THOC7 IL10 CENPK ANKRD28 OPRM1 SCARB2 RPSA CNN2 PPP1R15A HLA-DRA KMT5A FADD GANC NOPCHAP1 B3GALT2 CCDC34 GEM RDH10 MISO1 CXCL2 BCL2L15 IL22 HMGA1 NDC80 ITGAE CTSS CEP63 FKBP1A RPL27 SOD2 PTGDR RPS11 TMEM45B LRRC8B CEP162 MRPS18B LPAR6 MECR CSF1 FOXP1 IL7R EREG CCDC71L ACVR1C TRMT6 OSBPL10 SGO2 BRCA2 LMO7 SRPX CAPG RPL21 ARC MYEF2 SCN1B FOXP3 TMSB10 COTL1 FERMT2 ICOS CDKN1C IL10RB CCNB1 MAT2A CDKN1A LAPTM4A DAPK2 S1PR4 C1orf162 GBP2 CD302 SH3BGRL3 MYT1L FDX2 LGALS3BP TENT5A SCRN1 ZXDB CAT CPNE2 RPS23 ARID3A TLCD5 RPL4 RPL3 FADS3 RNF130 IER3 IL1R1 GIMAP7 CSGALNACT1 GREM2 CSF2 PLA2G2C IRS2 IL23A DNAJB4 RAB11FIP1 FMNL2 FGR IFNL1 SLC25A37 PIM3 GPR34 CRYBG3 SPMIP8 KDM6B CALHM6 PDIA5 CDT1 ZSWIM4 ALS2 SKAP2 PLAT TYROBP CDKN3 RUNX2 CLIP2 ACOT13 NT5E SPCS2 KCNK6 MYADM ZNF408 BEX3 LYN PRDM1 NR3C1 ZFAT UBTD2 KCNK12 FCER1A CD14 KIF11 UBC FAM89A XCL1 ZNF799 RPL5 FRMD4B GATA3 H2BC21 F2R LENG9 MILR1 HMGCS1 TIMP2 S100Z DGCR8 EPB41L2 NEU1 CMTM6 IER5 JUNB YPEL5 PLEKHG2 CCL3L3 TRMT10A ANKRD42 CEMIP2 CNN3 MAFB PECAM1 RPS29 GCNT2 MLKL FAM241A ASAH1 CTSD PRRT2 TK1 TTR PDE4D TCEA3 EGR3 CENPE MAP3K8 SDC4 MIEF1 DSTN INPP1 TGS1 ENC1 GBP5 LTK SUOX TNFSF14 HOXB2 TRABD2A OSTF1 PDCL3 PTAFR PTPN13 FEZ1 CCDC141 PTMA DST MRPL18 PDZD4 GPR65 KGD4 RHOC ZNF683 ANXA2 ERN1 SLC39A10 TNFRSF13B SLC27A4 GALC LILRB2 ACSM3 JRK PRR11 DTX3L KISS1R PFKFB3 TBX21 MAPDA MND1 TMSB4X GBP1 METTL8 YAF2 PLXNB2 NELL2 CCRL2 ZBTB10 RCBTB2 ANXA5 RAB20 FCRLB GLRX CYRIA GZMA SGCE FCGRT CORO1B LAG3 KNOP1 SLC31A2 RIC8A FAM43A DAAM1 SHF TXK MZB1 USP10 REEP6 CDC42SE1 MADD NEFM ZNF562 CLIC1 KLF3 HMG20B CCND1 DSEL CENPQ EGR2 RPL10 H1-3 JPT1 SASH1 MT1G BEX2 H2BC5 TNIP3 ARHGAP5 SACK1D RPL27A IL6ST RAB30 CREB3L2 TCERG1 ALPK1 H2AZ1 NSRP1 LRRN3 CSF1R SC5D PPA1 HSP90AB1 METTL21A TFPT KLF8 SPNS3 CD36 CTSB HSPA1L USP28 ADNP2 PBX3 CCND2 BRD1 HSPD1 RPL7 PHACTR1 CRIP2 CD69 HLA-DQB1 RBM27 NBEAL1 DUSP6 NPM2 ASPM CD160 MCAM MFSD1 PGLYRP2 CHML CXCL8 PIK3AP1 HAUS1 OTUD1 ANKRD26 CSF2RA RPL26 HES4 PPAT TUBB2A GABARAP EEF1A1 FCGR3A GCSAM LPIN1 CHORDC1 TNFAIP3 HMGB3 DUSP4 RPS16 CWC22 SLC25A5 PCNX4 APOC1 ARHGAP44 ADGRE1 RPL22 TOM1 STXBP2 C18orf54 PPT1 HP BATF3 PGRMC1 TNF RP9 MIX23 MT1E YWHAQ OXT TJP2 PTER LAIR2 KLHL3 MAL BTBD7 NACA TESK2 NINJ1 YWHAE KLRB1 SLFN5 RSPH3 CACYBP ZNF525 STAMBP ARHGEF40 MEGF9 HNRNPH1 AHR LPCAT2 SRGAP1 BCL2L11 HEMGN ZFP36L2 LDHB C12orf60 BRI3 STK38L BTG2 S100P ZNF227 TNFRSF12A PMAIP1 C1orf56 MARCKSL1 FGD2 ACTN1 PNP RPL41 MPEG1 CCR10 BBC3 ITGA2 TRIM56 PPARGC1B MAFF CTSA POGLUT1 PDE3B WDFY2 APOLD1 PHLDB3 PLIN2 TRIB1 PELI1 DBI FBXO5 APPL2 CBX8 PRDX4 FBXO2 ZBTB16 CORO1C SPATS2L PIM1 MT1F FGL2 UTP18 ADAM19 TOB1 SERPINB9 CCL3 ZNF20 SYAP1 PRF1 EGR1 HMGN2 C9orf72 FLT1 FURIN APOBEC3H CLEC7A RNASE6 CAMK1 AIFM2 UBXN11 CDK1 MPZL2 H1-2 LITAF EPAS1 PFDN4 NAMPT EPHX2 PIK3CG ACP5 EEPD1 IFNGR1 PTTG1 TMEM86B ABI3 AQP11 BCAS1 EZR HVCN1 TSPAN2 PMEPA1 CCNT1 C4orf36 FLT3 VIL1 RPL7A RPS12 DNMBP IER2 RPL32 UBE2E2 UBE2L6 DMXL2 PDE4A CFL2 PAWR FGFBP2 BHLHE40 NUP214 SNAP47 GSTZ1 KLRG1 RYBP PRAP1 ANKRD18A SEC61B SZT2 SIT1 URB1 CREG1 CENPF TIGD5 RUNX3 ASAH2B RPL28 C1orf21 CPNE7 SLC27A2 GPR18 LTC4S S100A4 NFKBIA XAF1 CCDC50 SPHK2 ZMAT1 ZNF165 RPL34 ZNF90 REEP3 MAP7 RPS4X TPM2 CYTH3 B3GNT5 TTC1 SYNM MCCC1 CD52 CDK20 GPR183 ADIRF TXLNB NAAA CD2AP DCP2 RASD1 SAP30 CPA5 PDK4 RPL13A RGS18 SWAP70 RCAN2 FNIP2 WDR45B TRPS1 TFDP2 ITGB1 FSD1 IL18RAP MYBL1 RARG REL OAS3 CDK11A MARCKS NT5C3A CXCR4 KLF4 PNMA5 CYSLTR1 CLMB NDUFA2 NFKB1 EXD2 MYL12A CCR5 IGSF6 SAT1 WWTR1 MGST1 VSIG1 PASK ZNF462 SRI CLDN15 KHK CHRNA1 TUBGCP4 FDX1 CLN8 RPS17 ARL4D HSPA1A RBBP8 FOXJ1 ATF5 LYPD3 DDX51 TFDP1 CCDC171 LIPA CD40 MS4A4A HSPA2 GRAMD2B LARP7 SOWAHD IL1R2 CDC50B SERPINA1 MTSS1 MELTF PPP1R3B H2AZ2 RPL17 GPX4 GCA SYNGR3 CYCS MRC1 TANK THBS1 PPFIBP1 GNGT2 TSC22D3 BEX5 KALRN HSPA6 COQ3 EXD3 IL2RA TRAF4 TIMP1 LGALS4 CCNYL1 CEP78 ARMH1 COLEC12 RBPJ SELL ID3 PCNA PRC1 SYTL2 GAPDH ADTRP IRAG2 FAM107B RNF144B IFNGR2 ARL5B TNFSF13B CHMP1B PATL2 TSHZ2 INTS9 MTHFD2 BIRC5 SLC35G1 WDR7 HERC1 RAB37 HEBP1 CEP152 STARD4 NEFL HIC1 CISD1 SLFN11 CCDC146 PARP9 SELENOP LRRC8D HBEGF LMO4 RPS13 HSPA5 SDCBP PYHIN1 MCL1 EIF4A3 ABCB1 CYBB FAM53C CD70 PANO1 FBXO32 CBR1 CDK11B RPL15 ATP1B1 RPL18 TPP2 NDUFV2 AKIRIN2 SLAMF7 ERRFI1 SELENOK ARRDC3 ZFP91 RPIA MCOLN3 IFNG MAP7D3 CDKL1 SCPEP1 HLA-DMB SPON2 CST3 ULK1 OSBPL1A YWHAH GORAB CYP3A5 CCDC112 RPL23A GINS2 TGFB1I1 FDFT1 UPP1 DPYSL2 CCDC152 CD40LG LGALS3 DUSP1 TYW3 MT1X HELZ2 TPCN1 RIPK2 ZNF703 RPL18A APOL2 CD109 THEMIS2 CLSPN FBXO36 CLDN7 ASXL2 HSD11B1 FKBP3 CXCL16 SACK1G ZFHX3 SKIL DCTN6 PRCP POGLUT2 MCM2 PPP1CA LY96 LBH PLAUR KRI1 DIPK2A CERS6 LIF ZNF37A GPCPD1 JUN VAV3 ACE LGALS9 CRTAM SMC6 CARMIL1 C11orf65 OAS2 KIF23 NECTIN3 CAMK2N1 OTUD6B EDA TNFRSF4 CCR6 HBA1 GFOD1 CALD1 TBC1D8 HERC5 IFI30 PRAM1 EPHB6 RPGR IFT46 PDLIM1 ANXA1 NR4A3 KPNA2 CACNA2D4 HERPUD1 CLEC12A GSTP1 GSN GZMB ATG2A MYC SLF1 GCNT4 ARAP3 HLA-DOA RPS7 PRELID1 TTF2 SULT1A1 RAD50 CLDND1 S100A13 TPX2 CPPED1 CD84 CPNE3 DNAJA4 NPC2 SLC66A1 SPAG4 BAG3 INSR MYDGF GADD45A SMIM3 HOXB4 PYCARD ZNF740 ZNF519 SLC25A29 HYI TRAF1 TLR2 JAML PRSS23 LRRC8A SUSD1 RPL29 CTNND1 LILRB3 RPL36A RRAS2 SOCS3 BTBD8 MRM1 LAT2 TSC22D1 TCOF1 ETFBKMT NUCB2 APOA2 BAX CYB5D2 FABP5 GTF2B SOCS1 LOXL1 PALS1 ZNF426 ADAM28 ISYNA1 GTF3C1 PAIP2B CLIC3 TRIP10 IL17RE AHI1 PTPN18 IFI44L SELENOS RRBP1 NSG1 HSPH1 FXYD1 HLA-DRB1 FFAR3 GPR146 RRAD KIT TSPAN15 BAIAP2 METTL1 RGS1 IFITM3 BTG3 HMGB2 BNIPL MED18 MRPS33 CTRL TNFSF9 GSTM2 RHBDL1 IL7 GAPT DUSP5 VMP1 PLCL1 UBE2J1 CCL28 NEDD4L FAM209A PFN1 RANBP2 NUSAP1 GZMH IKZF4 A1BG C1orf54 STAP2 CITED4 NAB1 RHOQ APOA1 AKR1C3 CEP126 WEE1 RPS18 RPS28 TCEAL4 UGCG RPS27L EIF3E AMN YBX3 CEP55 SPINT1 FOS VMO1 DTHD1 IL32 TOP1 SEMA4A IRF1 GABPA CHCHD5 JDP2 ABHD5 REC8 ZNF564 GADD45B CFAP20 EFHD2 USP46 SLC15A4 FADS2 HSH2D APOBEC3A LGALS1 MRPL1 MAN1A1 TIFA MIDEAS PLCG2 CTNNAL1 CCL5 TSPAN4 FASLG SEMA6C ADAM12 WNT10A SLC16A13 SRGAP2B GPX1 NUDT16 SORD SLA SAMSN1 CISH CCDC28B NUAK2 TXNDC15 GPR155 EOMES PSAP NOL3 AK6 SNX10 TMCC3 TTLL4 RORA TPM1 APOC3 UBE2T ABHD15 MRPS31 NR4A2 SQLE FUCA2 SLC43A2 LCORL ALDH6A1 IL4I1 RPS8 IQCN RPS24 SATB1 POMC TRMT10B SETD9 TMT1A RPL23 IL26 OSM CBR3 SELENOM ZNF827 USP36 TTN TMPRSS3 APOM NEK10 CCDC88A CPM RSPRY1 LMOD3 MX1 CD8A SYK AOAH RACK1 RPL35 MID1IP1 CCDC184 CTSL BPGM IL2 HELLS IRF8 KBTBD3 SNAI1 ALDH2 RILPL2 NPDC1 CCL4L2 ITGA1 CCR1 PPP3CB SLC7A5 LEF1 QNG1 PTGIR ADAM23 C3AR1 AXIN2 CADM1 CCR4 FTL STARD10 ZNF792 LIPE RPL37 KLRD1 TNFAIP2 SQSTM1 SPDL1 NFKB2 ZFAND2A TYMP CLU FADS1 RPS15 PCSK1N PACSIN2 BRDT CCR7 SOCS5 MED31 LIMS1 SH3YL1 TBXAS1 BTBD9 ALOX5 KCTD12 AQP10 ACSL1 FOSB BATF SYDE2 CMPK2 RPS10 PTCD2 DEPTOR FOSL2 FCRL3 SP4 CRACR2B DHRS11 PRR5 ZFP36 RPS20 MATK F5 IL33R TNNC1 JMY CD72 H1-10 VWA5A LDLRAD4 C1QB FILIP1L SESN3 RRP12 AQP3 SPINT2 MAST4 MYO5C RPS25 SNN MCF2L2 PDCD1 DENND3 LYST PM20D2 C5AR1 RAB33B SOCS2 FLNA MYB ARHGEF26 ZNF280B EPSTI1 NFE2L3 CD55 GPR157 ADISSP TMIGD2 DMAC1 LRFN3 ENTPD1 NCF1 TAMALIN CENPW AGTRAP NR1D1 TUBA4A RPS27 HDAC9 SPAG9 PEX3 UBA52 BCL6 FBLN5 RPL37A WARS1 OGFRL1 TCEAL8 ISG20 RHOBTB3 PLK2 CD63 TTF1 ATF3 SH3BP5 TIGIT B4GALT1 MGLL FTH1 RPS19 TGIF1 CEP290 TROAP TPPP HLA-DPB1 LAMP3 PTMS RPL39 DOCK5 ALCAM APP CERCAM SMC4 AVPI1 GARRE1 PFDN1 MS4A1 SDCBP2 IL1B RFC1 GMNN CES1 P2RX5 CALM3 HOPX MAP2K3 NECTIN2 PLEKHF1 CST7 FSCN1 ATP1B3 SH2D1A IGFBP4 RAB9A RYR1 SMAD7 H2AC25 HLF CYB5A LY86 CIP2A CDKN2B ZSCAN21 TUBA1A USP18 ZNF7 GLUL H2AC15 CHST10 CTSZ TSPYL2 CGAS STAT1 BCL2L14 LINGO3 ETS2 RPL38 RBKS RPLP0 SEMA7A SYP TNFRSF18 BTK MIMS1 RNASET2 CREM PIK3R1 FXYD2 MSMO1 EPHA4 BRCA1 AVIL TOP2A RPL12 SULT1B1 FBP1 RPLP1 YME1L1 CD9 UNC93B1 IFIT2 PPP1R16A CBX4 PHEX LRFN1 GFPT1 SLAMF8 NCAPG2 CXCR3 CCDC102B PTGER2 DTX1 RGS16 FEM1A FRMD4A DYNLL1 PLPP1 TET1 AP1S2 INSIG1 SNX3 SLC12A2 FKBP11 TXN RPL11 PAG1 RUBCN SEC16A LAYN CYSTM1 CRELD2 OASL IRF4 CHN2 FHIT PRR7 OPN3 KLF2 NIPSNAP3B LRTM3 POLR1F SPINK2 HLA-DMA BIRC3 DDIT4 EIF5A2 RPL31 IFI6 SNAPC1 CHN1 CD8B TXNDC5 RPS14 TONSL P2RY14 ANKRD37 MORN3 KLF10 ORC2 LYAR JAKMIP2 RPL9 ANG PABPC4 GIMAP4 FBXO30 FUT7 SEC11C EIF5A GPR171 CD93 CLEC2B CYSLTR2 CIITA ID2 MYL6 GPA33 NCF2 ZNF80 NEK8 TUBA1B CFD CEBPB P3H4 BNIP3L RPS3 KLHL15 TASL PCLAF ADGRG1 ENO3 HARS2 SLC8A1 BASP1 STX3 CFL1 PSME2 ZNF550 SLC4A10 NKG7 PLAC8 CCL4 GK GLA AP3M2 RPL19 ESCO1 NCOA4 LIMA1 PPM1M GSTO2 IGFBP3 ATP5F1E CDCA7 ANXA4 PRMT9 CEP20 TXNIP ZNF281 SPRY1 THAP5 BCL2A1 CRIP1 HECTD1 POP1 ANPEP RIMKLB HOMER2 CEBPA RPS9 TLR6 MGAT4A P2RY11 TOX ATP6V1B2 KHDC1 GOLIM4 HSP90AA1 TMEM107 PLP2 RPS26 MS4A7 GRAMD4 ENPP5 ALDOB CARD16 FAM177A1 RPL35A ICE2 FABP1 IL17A TLE1 CTSC MAP9 CLINT1 ATP5PB FAM174B LTA TMEM97 CCR9 RPL6 JUND PLSCR1 C1QTNF3 CD83 CMC1 SCML1 NOSIP SCRG1 CCNG2 PTGDS DNAJA1 BCAS2 WBP4 NFE2L2 RPS2 INTS13 HLA-DQA1 ID1 CCSAP NRP2 ZC3H12D CD300A TGFBI TIPARP JRKL SGK1 CLECL1 PLEK NLRP3 HLA-DPA1 MGST3 SPATS2 VEGFA RASGEF1B ERLEC1 ACTG1 MMS22L TIMELESS RHOB LIN37 APBA2 HMGN5 FCGR2B XCL2 CTLA4 CCL20 P4HA2 NAP1L5 FCRL6 KLF6 S100A10 ACTB MIB2 WDR89 GBP4 NET1 ANKS1B METRNL RPL22L1 HES6 ZC3H12A TET2 RIDA RPL24 SPTBN1 SMCO4 S100A11 HAVCR2 APOBEC3C GFPT2 LYZ TYMS CDKN2A HPGD RUMY2 INTS2 QPCT CTSH EIF4EBP3 PLD4 XBP1 CTSW ENG PKM MBTD1 ARL4A TMEM156 MCM5 MARCHF1 IFIT1 ITGA4 RARA RPL10A RPL13 TPO DNAJB1 ARHGEF12 SLC16A10 PTRHD1 LGMN S100A9 NFIL3 TBC1D4 POLR1G IL12RB2 CRACDL PHACTR2 NCR3 EPN2 MEF2A CEACAM1 ZNF365 MX2 VIM CD27 ZNF512 GNLY MEIS2 GCLC CDK6 COLQ SSR4 NFAT5 PXMP2 RGS2 IFIT3 ZNF714 ICAM2 IRAK3 H2BC26 IL18 DKK3 LAX1 DUSP10 CH25H MS4A6A CCDC144A CPNE8 RPS27A PPIF GGH VDR IFI27 ODC1 PHLDB2 CLEC4A PERP PTPRE MT2A RAB27B SMIM1 ASB8 TFRC FAS STMN1 G0S2 RPL30 SLC11A1 SEL1L3 TXNDC17 PAK1 RAB34 SLC7A7 EEA1 RSAD2 RTKN2 THY1 NFKBID MKI67 RPLP2 OSBPL11 NBN LSP1 DYNC2LI1 PHLDA2 OAS1 NDRG2 TRIP11 IL2RB SEPTIN11 MT-CO1 MTUS1 GPR160 SNCA C1QA PSTPIP2 ARID5B RPS5 PTK2 MAP3K5 CEBPD RGCC CD38 NDUFAF2 IRF7 FAM13A CD68 HSD11B1L SOX4 MARF1

Column: 10238_2026_2250_MOESM2_ESM.xlsx-Table_S6-Table_S6_121_DGEs_between_81_NAFLD_and_44_Control_in_training_set
Genes (120): JUN GPRC5A SLITRK3 CDH15 IL33R GRIA3 TGFB3 SPSB1 EPHA1 ENO3 PPP1R15A AFP RND1 PPARGC1A NR4A2 CEBPA TYMS TMEM98 ADAMTS1 CCL2 PROK2 CRYAA PEG10 PIM1 ACTG2 SPINT2 MAP3K8 EMP1 JUNB IRS2 RAB26 FMO1 FBXO2 KIAA0040 RNF43 AKR1B10 SIPA1L2 C5AR1 RASD1 IGFBP2 TNFRSF12A FOSL1 ARL14 DBP LGALS4 MACROH2A2 CRISPLD2 CEBPD RGS2 CISH CCN1 RGS1 PTGS2 PPRC1 DEPP1 MYOM1 GADD45B KLF11 KLF4 IL1B RTP3 GPX2 CYP7A1 KCNK1 S100P CD52 LDLR IGFBP1 ACE2 ME1 TMEM45B SLC25A34 CXCL2 PRSS3 SOCS1 RRS1 FABP4 ARID5B TEDC1 NFIL3 WNT5A EGR1 VIL1 FOSL2 IL1RN INHBE PTX3 THBD SOCS3 DNMT3L APOLD1 PHLDA1 SOCS2 GADD45G FNDC5 OXT GPR88 ZFP36 EEF1A2 PPP1R3C P4HA1 THBS1 S100A12 FPR1 FOS FAM107A HIVEP1 FOSB HBEGF SERPINE1 PADI4 EPHA2 FILIP1L EFHD1 PNRC1 NR4A1 IL6 MAMDC4 KLF6 MYC

Column: 10238_2026_2250_MOESM2_ESM.xlsx-Table_S7-Table_S7_446_key_module_genes_by_WCGNA
Genes (438): TIMP1 PROK2 KLF4 LIMS2 RNF175 TBC1D2 LRIG3 IFIT1 ANKRD39 TNFRSF11B ATF3 ANKS4B AVPR1A NNMT TENT5A GSTA4 PEG10 VPS37D CCL7 ARID5B NUPR1 ARID4A C5AR1 CD160 PLAU TGFB3 ACTN1 ADRB2 NR1D2 MSX1 PTX3 GADD45G HES1 LONRF2 JUN NOCT C19orf25 FOSB IL4R MAL2 ANKRD55 MAP1LC3B PDE4D FILIP1L TIGD2 TMEM63A STC1 BOK SPATA13 CCL20 H1-1 KLHL15 ISG20 KLF11 TBX3 ETS2 SFXN5 FRMD6 VSNL1 MLF1 VEGFC RAB26 KCNE4 KIAA0040 MAPK4 CDKN1A TACSTD2 ADAMTS4 CD274 SLC25A23 MMACHC KLF13 YPEL2 SOCS1 BTG2 ELL CNTNAP2 HCN3 SERPINB8 TENT5C IFIT2 FJX1 RBP5 PIM1 CXCL2 TAGLN2 DSG1 MOGAT2 GMNN CMTM2 DMRTA1 SEC14L2 PFKP COQ10A NCAM2 MYBPH ASIP TBX15 SH3BP4 PPP1R3C TYMS EMP3 EPHA1 SLC5A9 SPSB1 KLF10 AMACR MCAM IRS1 GPRC5A TNFRSF10D LGI1 TIPE3 FOS CLCF1 MYORG HEXIM2 MXD1 JUNB PDP2 CCN1 FOSL2 SINHCAF RND3 IL18RAP HS3ST3B1 TBC1D13 AMOT PNRC1 EGR3 ITPR1 GEM MMP9 MTHFD2 RAD51AP1 IER5 SLC17A4 PADI4 TNFRSF1A IL10 GLYAT EPHA2 ESPN IER3 P4HA1 MBNL2 UCK1 PPP1R16A TNFSF10 ERN1 PPP1R15A SLC22A4 ZFP36L2 CD83 LILRB2 RAPH1 NFE2 FMO1 PAQR7 APOA5 TMEM42 DUSP5 EGR1 PHLDA1 NPTX2 STIMATE S100P MYC MAP3K8 PDLIM3 PRKAB2 SIRT4 CXCL1 SAT2 MAPDA TNFRSF12A THBD B3GNT5 RGS16 MAT2A GRAMD1C L2HGDH RRS1 TCAP CLEC4E TEDC1 D2HGDH NME3 CDA S100A8 PCDH18 EMP1 CHSY1 PTGS2 SERPINE1 CBR1 CRY1 SERTAD2 TMEM71 S100A12 TAP1 TESK2 DAO RTP3 FOSL1 SERTAD1 TNIK SERPINB9 TUBB6 TRHDE NEU4 SMAD7 CD9 NAGS JAKMIP2 ONECUT1 S100A9 ANXA3 RGS2 DYNC2I2 DEPP1 PTPN1 CRISPLD2 TANC1 DCUN1D3 SLITRK3 TNFAIP6 CNKSR3 IL2RB PELI1 ZFTRAF1 NFKBIZ TSC22D2 SLC25A22 NFIL3 FRAT1 ZFP36 CHIC2 AKAP12 KLRF1 ALDH1A3 HTR2B RHOB GJA1 ZNF331 ADGRG1 SEC14L4 MTMR4 DIP2C TOR3A ELOVL7 SLC25A34 CHRNB1 ZNF30 LRRN3 SMO HAPLN4 ANXA2 AFP TNFAIP3 CISH ICAM1 HAS2 SLC25A42 RHBG SPHK2 LDLR FSTL3 IQSEC1 PDZK1 GPD1 USP43 ACSS1 IFI16 MAFF UGT2B28 CDC50B LIF ADAMTS5 NR4A2 MNDA BAG3 NXT1 NR4A3 FCGR2A GNAI1 SLC7A1 SDC4 APOLD1 SRGN PGM2 CRYAA CEBPA DBP NQO2 TIPARP RELB ARL14 FBXO2 CH25H KLF5 TMOD1 THNSL1 FGR EDN1 NAT2 TBC1D14 HDC THBS1 IFNGR1 PPRC1 TNFSF14 PLD1 IRAK3 RALGDS IER5L RCC2 NR4A1 HMMR IL33R USP30 NBL1 CCL2 GFPT2 THRSP TRIM15 RAI14 IGFBP1 CD276 PEX14 EDAR IFIT3 PLAUR MIDN ZFYVE19 SOCS2 MEIS1 SPRY2 TMEM268 ATP2B4 OSGEPL1 SCG5 KCNK1 C17orf75 ANXA1 MAF SLC22A7 LSS TBX10 GADD45B PFKFB3 SOCS3 SMAD6 GNAO1 ALOX5AP ZNF367 ETNK2 GRTP1 FAM107A SAC3D1 ADAMTS1 FPR1 ACTG2 JOSD1 CEBPD METRNL TM4SF1 IRF1 ADM SELL HMOX1 TLR2 PLEKHH3 SOX17 SIPA1L2 SEMA3C FCGR1A CDC42EP3 TGFBR3 NUDT16L1 SHD BMP2 BCL6 HOXB5 LRRC31 KLB BACH2 ABCG8 WNT5A BCL2A1 SERPINB2 CYP7A1 RNF43 IL1B PHYHIPL KLF6 GPAM ELF3 HBEGF ART4 BIRC3 MYADM NUP153 IL6 HIVEP1 PLAT DGAT1 PKD2 TRIB1 SRF BCAR3 PTGER2 SH3RF2 CXCR4 ANGPTL4 TNIP3 ESPNL SOX7 IL1RN OSMR NTHL1 MAP3K14 MPHOSPH9 KIF22 RGS1 SPRY4 DUS3L NOL4 RBPMS PIM3 BAG1 RASIP1 SEC14L1 RND1 SLC2A3 FOXC1 VNN2 SLC20A1

Column: 10238_2026_2250_MOESM2_ESM.xlsx-Table_S8-Table_S8_23_NAFLD-LM_IGs; 10238_2026_2250_MOESM2_ESM.xlsx-Table_S13-Table_S13_Correlation_analysis_of_23_NAFLD-LM_IGs; 10238_2026_2250_MOESM2_ESM.xlsx-Table_S13-Unnamed_1; 10238_2026_2250_MOESM2_ESM.xlsx-Table_S16-S16_23_genes_from_random_forest_algorithm; 10238_2026_2250_MOESM2_ESM.xlsx-Table_S17-Unnamed_1
Genes (23): SERPINE1 SOCS1 IL1B CCL2 AFP THBD KLF4 CYP7A1 IGFBP1 SOCS3 IL6 NR4A1 FOS MYC NR4A2 THBS1 LDLR TYMS PTGS2 FMO1 JUN IL1RN CEBPA

Column: 10238_2026_2250_MOESM2_ESM.xlsx-Table_S14-Table_S14_12_genes_from_LASSO
Genes (12): KLF4 SOCS3 FMO1 CEBPA PTGS2 TYMS NR4A2 SERPINE1 CCL2 LDLR IGFBP1 MYC

Column: 10238_2026_2250_MOESM2_ESM.xlsx-Table_S15-Unnamed_1
Genes (13): KLF4 CEBPA JUN LDLR THBD NR4A2 FMO1 NR4A1 FOS TYMS CYP7A1 MYC IGFBP1

Column: 10238_2026_2250_MOESM2_ESM.xlsx-Table_S18-Unnamed_1; 10238_2026_2250_MOESM2_ESM.xlsx-Table_S19-Table_S19_Box_plots_of_8_NAFLD-LM_HGs_in_training_set; 10238_2026_2250_MOESM2_ESM.xlsx-Table_S20-Table_S20_Box_plots_of_8_NAFLD-LM_HGs_in_validation_set; 10238_2026_2250_MOESM2_ESM.xlsx-Table_S25-Unnamed_1
Genes (8): CEBPA FMO1 LDLR NR4A2 IGFBP1 MYC TYMS KLF4

Column: 10238_2026_2250_MOESM2_ESM.xlsx-Table_S21-Table_S21_69_DEGs_between_two_clusters_in_NAFLD
Genes (77): AKR1B10 CEBPD CCL8 ZFY JUNB IL1B CYP7A1 IRS2 CCN1 CYP2A7 GADD45G RGS1 UPP2 TIPARP RGS2 JUN SLITRK3 KLF6 EIF1AY CCL2 TNFRSF12A USP9Y RPS4Y1 KLF4 SOCS2 ARL14 AVPR1A SDC4 SOCS3 IRF1 FILIP1L SERTAD1 SERPINE1 PDLIM3 HIVEP1 FOSL1 SLC2A3 PZP DEPP1 FOSB GADD45B S100A12 CD83 IGFBP1 RALGDS HBEGF NLGN4Y PROK2 RTP3 THBS1 EPHA2 ADAMTS1 ALDH1A3 FAM107A PNRC1 FOS EMP1 LDLR APOLD1 RGS16 CISH EGR1 PHLDA1 IER3 RND1 IL6 PPP1R15A ZFP36 PIM1 PLAUR FOSL2 C5AR1 KCNK1 MYC CDH15 FOXC1 PTGS2

Column: 10238_2026_2250_MOESM2_ESM.xlsx-Table_S31-Unnamed_0
Genes (9): KLF4 LDLR FMO1 NR4A2 MYC IGFBP1 CEBPA GPT TYMS
